Gene lists read by software from the paper's tables and supplementary files (Rummagene). Names were converted to human gene symbols, whatever the organism studied; row order is not kept.

Genes (20): ABCE1, CCNC, CLCC1, CRTAP, DLG4, EMD, IL6ST, MOV10L1, MUC16, NDUFS5, NIPAL1, PCSK1, PHF20L1, POTEE, SBNO2, TP53BP1, VCPKMT, WDR20, ZNF7, ZNG1F
Column: 41467_2025_65115_MOESM1_ESM.pdf-7-Unnamed_0

Paper: PMC12639132
